Paper: PMC10757256
Gene lists read by software from the paper's tables and supplementary files (Rummagene). Names were converted to human gene symbols, whatever the organism studied; row order is not kept.

Column: mmc2.docx-1-Name
Caption: Multimedia component 2:
Genes (5): CD14 S100A9 CD163 CCR2 CD68
